Paper: PMC8786409
Source: Rummagene, which extracts columns of genes from supplementary tables. Genes are given as human symbols even where the study used another organism, and not in the table's order.

Column: mmc2.docx-4-External_clock_ID
Caption: Multimedia component 2
Genes (7): ATP5PF F8 F5 F7 F2 F9 F3
